Source: Rummagene, which extracts columns of genes from supplementary tables. Genes are given as human symbols even where the study used another organism, and not in the table's order.

Genes (14): EDN2, RAC2, PRODH, CTNNB1, LYPD3, CCND2, PTCH1, DEPDC1, WNT1, WNT6, NR4A2, NKD1, SELENOP, MMP9
Column: CAS-110-157-s003.xlsx-Sheet1-Table_S1_The_primers_of_quantitative_real-time_PCR_used_in_the_study
Caption: normal liver tissues. The primers that were used are listed in Supporting Information Table **S1**  Click here for additional data file

Genes (400): ZNF71, NEUROD6, HES4, MESP1, POU6F2, KLF4, MESP2, H1-2, CPSF4L, ZNF675, DMBX1, GSC, TBX10, NFATC4, ZNF580, HOXA13, PLAG1, ONECUT3, FOXL2, NKX3-1, SCML4, NR3C2, ZIC5, MYBL2, TGIF2LX, HOXB13, E2F1, HEY1, SOX11, EN1, KIAA1549, ZNF251, NKX2-5, MAFA, ZMAT4, LEF1, ZNF831, KLF13, OTX1, KNTC1, TBX15, NR0B1, ZSCAN5B, DRGX, ZNF85, TEAD2, FOXP2, ZNF341, PDX1, ZNF80, NPAS4, ZNF233, ZNF775, ZNF257, ZNF793, DLX6, TP63, ZNF835, DEPDC1, OTOP3, E2F2, ZNF98, AR, ZNF556, PRDM7, MSC, ZNF676, HOXC9, TFAP2B, ZFP41, DEPDC1B, PITX2, ID2, TFAP2C, TFAP2A, HOXC10, MYF6, ZNF454, FOXM1, SOHLH2, TCF15, FOXJ1, WNT8B, ADGRA1, ZNF578, MST1R, GCM1, SLC4A10, RFXANK, ZFP1, ZFP36, DMRTB1, VAX2, ZNF610, FOXL1, ZNF687, ZNF385A, ZNF716, SOX4, ARX, BACH2, GLI4, AFF2, LHX3, PRDM12, AHRR, ZNF726, ZNF99, SLC39A10, HMGA2, ST18, EGR1, HOXC4, SPDEF, FOXO1, OLIG3, ZNF28, RFX6, PAX3, EGR3, FOXQ1, ZNF219, TBX20, RGS6, EN2, MYRF, ESR1, HOXB7, MYC, FOXD3, ZNF365, YBX2, PRRX1, NR0B2, NKX2-2, MSX1, TIGD3, HOXD10, HOXD3, MYCN, DISP3, ZNF541, ZSCAN31, ZNF560, EVX1, OSR1, MKRN3, ETV4, SOX12, TBX4, EOMES, EBF1, ZNF83, RELL2, RFX5, ZNF572, MYBL1, PKHD1L1, UNKL, TP73, HOXD1, FOXF2, LHX8, POU5F1, ALX3, TLX1, TIGD5, SOX2, ZNF391, ZIC2, ATF3, RHOXF2B, TCF19, IRX3, HMX1, FOXD4, ZFP36L1, ZBTB21, ZC3H3, DMC1, SIX3, E2F8, FOXK1, FOXI1, ZNF467, TLX3, HES2, HMGB2, LHX4, SIX1, PRDM9, SIM1, ZNF605, BHLHE40, IRX5, IRX2, SIX2, MNX1, HOXA7, SOX6, FOXE3, MAEL, HOXB9, DLX4, ZSCAN10, FOXH1, MYT1L, ZNF431, HOXA10, N4BP3, H1-5, EBF3, LHX2, SOX9, ARID3A, DLX2, TIGD7, POU3F4, ISX, ZNF648, HOXC6, ZNF692, MEOX1, ZBTB12, FAM171B, PAX8, HOPX, ZNF679, JDP2, BATF, HOXA3, NR4A3, BHLHA15, SIX4, H1-4, DACH1, PLXNC1, HOXD4, FOSB, ZFAND5, RCOR2, HOXD8, SOX21, DLX5, IRX6, E2F5, OSR2, HES5, NEIL3, IRF8, MAFG, ZIC4, FEZF1, ZNF738, ALX4, PIAS3, PAX2, KLF6, ZNF607, ZNF695, TCF24, ZNF385D, LHX9, FOXO6, HOXA6, FOXI2, RXRG, SP6, FOS, TFCP2L1, ZNF90, SALL2, ZNF681, TAL2, ZFPM2, ZNF534, ZNF117, SATB2, SCRT1, HOXD9, VSX1, SPIC, PLXNB3, PTF1A, INSM1, HSF4, ZNF300, ZNF703, ZNF581, ID1, HMX3, DPF3, SHOX2, LMX1B, ZNF714, ZNF382, SOX14, PLXNA1, MYT1, EMX1, MBNL2, CREB3L1, ETS2, MXD3, FOXN4, NFIL3, FAM170A, LZTS1, CBX2, ZKSCAN3, EHF, TLX2, FOSL1, GLIS2, ATOH7, DMRTA1, HOXB8, DPF1, JUN, KLF10, ATOH8, RNF125, POU3F3, VPS72, AIRE, MEOX2, LIN28A, ZBED2, PRRX2, HOXC13, ATF5, TCF21, TUB, RHOXF2, ZNF296, ZNF385C, WDHD1, E2F7, HMGA1, NR1I2, HES6, FOXS1, SLC22A4, POU3F1, ZNF517, DMRT3, FOXD2, RBM20, TBX18, HOXC8, HOXA9, PRDM16, DLX3, HOXA11, GBX2, BHLHA9, NKX3-2, DLX1, RAD51, DACH2, EGR2, PITX1, ZNF696, LIN28B, SP5, TFDP3, SATB1, ZNF320, HOXC5, SOHLH1, ZSCAN2, SP8, TCF23, TOX, FOXC2, YEATS2, PLEK2, ZFR2, NR4A2, ZNF618, PRDM15, DEPDC7, ZNF468, MECOM, JUNB, TWIST1, FOXF1, KRTAP5-1, NR4A1, FGD1, POU3F2, ZNF43, GFI1, CREB3L3, TFAP2E, ISL2, PLXNA3, EZH2, ZNF208, KLF11
Column: CAS-110-157-s005.xlsx-Sheet1-Table_S3_The_list_of_differentially_expressed_TF_genes_in_50_paires_LIHC_samples_from_TCGA_dataset
Caption: tumor samples compared with normal samples, whereas 72 TF were downregulated (Figure 1A; Table **S3**)  Click here for additional data file

Genes (148): KCNK3, FAM117B, ACYP2, NLGN3, PRICKLE4, WNT6, MLXIPL, NIPAL1, DEPDC1, ALPG, P2RX1, GNRH1, SPOCD1, AHCYL2, GNB5, PGAM2, RHPN2, PLEKHG5, CCL5, FBXO2, MYO1G, ZSWIM5, ATOSB, TJP3, EXOC3L4, RPRM, PRSS27, COL15A1, PRSS8, TMEM117, EIF4EBP3, LRRC75A, ART1, SNED1, CAPN5, MAML1, SLC34A3, LYG1, POMK, DNAAF3, AVPR2, UHMK1, EFCAB12, CHRNA10, NR4A2, GPT, TCN1, CLIC3, CREB3L3, RASGEF1A, RASD1, EML6, KRT81, NATD1, OAS2, ZNF804A, HHIPL2, SLC47A1, ALDH3A1, FXYD4, TNFAIP6, CA5A, CDKN1A, DNAAF19, TGFB3, FZD5, MYORG, CAB39L, RAB17, TMOD1, PLEKHA4, DES, PRODH, METTL8, DPF1, ADGRG5, MAP1A, MBOAT1, KRT15, SLC35D1, HNF4G, FGF12, GSTT2B, GABRA3, RNF38, ZBTB32, TTYH2, LMNB1, PRSS36, MDK, F10, IDH1, SPART, IL2RG, RRM2, CRABP2, TOB2, ATOSA, GATA1, CXCL10, CPEB4, PDK3, TM7SF2, VSIR, TP53I11, MXD1, DISP1, PPP1R3G, PGM2L1, TMEM89, STX1B, ACY3, CDHR5, CD70, DHX58, EFR3B, PTGDS, FXYD3, HGD, AKR1C4, NOXO1, COX6B2, FBXL17, STRA6, MUC16, TRIM62, SUSD2, HPSE, TP53INP2, CSAG3, SAA1, TAPBPL, TRIM31, GLO1, MFSD2A, WFIKKN1, ANKRD34A, RAB26, CRIP2, MRGPRF, EDN2, PTBP3, SELENOP, EHF, SPINK4, RRAD, CYP1A1, CXCL11
Column: CAS-110-157-s006.xlsx-down-regulated_genes-Table_S4_The_list_of_differentially_expressed_genes_induced_by_sh-DEPDC1_RNA-Seq_data; CAS-110-157-s006.xlsx-down-regulated_genes-Unnamed_1
Caption: sh‐control samples and found 26 upregulated genes and 152 downregulated genes (|fold‐change >2|, Table **S4**)  Click here for additional data file

Genes (23): FGB, GPNMB, ERLIN1, EPCAM, AREG, OGFR, RGS19, NUPR1, NTN4, CALHM6, TPM4, TNFRSF14, ANKRD1, VGF, HABP4, MMP24, PSG4, HIC1, CEP20, GANAB, CD22, CRYAB, MESD
Column: CAS-110-157-s006.xlsx-up-regulated_genes-Unnamed_0; CAS-110-157-s006.xlsx-up-regulated_genes-GeneID
Caption: sh‐control samples and found 26 upregulated genes and 152 downregulated genes (|fold‐change >2|, Table **S4**)  Click here for additional data file

Paper: PMC6317931
